Paper: PMC7989205
Gene lists read by software from the paper's tables and supplementary files (Rummagene). Names were converted to human gene symbols, whatever the organism studied; row order is not kept.

Column: 12935_2021_1878_MOESM1_ESM.docx-1-Gene_Name
Caption: synthesized by Sangon Biotech (Shanghai, China), and their sequences are provided in Additional file **1**  Additional file 1: Table S1. The sequences of all the shRNAs and primers used in this study. Table S2. Results from shotgun liquid chromatography coupled with tandem mass spectrometry analyses
Genes (276): ABLIM1, ACLY, ACO1, ACTB, AHNAK2, AKR1B1, AKR1C3, ALB, ALDH3A1, ANKHD1, ANXA1, ANXA2, ANXA4, ARF4, ARPC1B, ASH1L, ASPH, ATP5F1B, ATP5F1C, ATP5F1D, ATP5PO, C3, C9, CALR, CANX, CAV1, CAVIN1, CCDC86, CCT3, CCT7, CFL1, CLIC1, CLNS1A, CLPX, CLTC, CMAS, CMBL, COPA, COPRS, DAB2IP, DCD, DDX17, DDX21, DDX24, DHX15, DHX9, DIRAS2, DSTN, ECE1, EEF1A1, EEF1G, EFCAB5, EIF2S1, EIF2S2, EIF4A3, EIF4B, ENO1, EPRS1, FABP3, FAM120A, FAN1, FARSB, FASN, FLNA, FLNB, FMO3, FTH1, G6PD, GALNT5, GANAB, GAPDH, GNB1, GSTO1, GTF2E1, GTF2E2, H1-0, H1-10, H1-2, H1-3, H1-4, H1-5, H2AC1, H2BC12, H3C1, H4C1, HADHA, HBB, HIF1A, HNRNPA2B1, HNRNPC, HNRNPDL, HNRNPF, HNRNPK, HNRNPL, HNRNPM, HNRNPR, HNRNPU, HNRNPUL1, HP1BP3, HRNR, HSP90AA1, HSP90AB1, HSP90B1, HSPA1B, HSPA5, HSPA6, HSPA8, HSPA9, HSPB1, HSPD1, HYOU1, IGF2BP1, IGF2BP3, ILF3, IRF8, ITGB1, LASP1, LDHA, LDHB, LPIN3, LRRC43, LRRC59, LSM4, MAP1B, MAP7, MATR3, MBNL1, MOB2, MTA2, MYBBP1A, MYH9, MYL6, MYO1B, MYO1C, NAA25, NOP2, NPM1, NUCLEOLIN, NYNRIN, P4HB, PABPC1, PARP1, PC, PCBP3, PDGFA, PDIA3, PDIA4, PFKFB3, PGAM5, PGD, PHB1, PHB2, PKM, PLEC, PLOD2, PPM1B, PRDX1, PRKDC, PRMT5, PRPF31, PRPF6, PRPF8, PRSS3, PSMC1, PSMD3, PTBP3, PTK2, RAB12, RAC2, RACK1, RALY, RAN, RBM10, RBMX, RPF2, RPL10A, RPL12, RPL13, RPL14, RPL15, RPL17, RPL18, RPL18A, RPL23, RPL23A, RPL24, RPL26, RPL27, RPL27A, RPL28, RPL29, RPL3, RPL30, RPL31, RPL34, RPL35, RPL35A, RPL36, RPL36A, RPL37A, RPL4, RPL5, RPL6, RPL7, RPL7A, RPL8, RPN1, RPS11, RPS13, RPS14, RPS15A, RPS16, RPS17, RPS18, RPS19, RPS2, RPS20, RPS23, RPS24, RPS25, RPS26, RPS27, RPS27A, RPS3, RPS3A, RPS4X, RPS6, RPS7, RPS8, RPS9, RPSA, RRBP1, RSL1D1, SCYL2, SEC24C, SEC61B, SERBP1, SERPINH1, SF3B2, SLC25A11, SLC25A12, SLC25A5, SLC25A6, SNRPB, SPIN1, SPTAN1, SPTBN1, SQOR, SRP68, SRP72, SRSF6, STK38, SUB1, TAF15, TAF4, TGM2, THRAP3, TMPRSS13, TPH2, TPM3, TUBA1B, TUBA4A, TUBB4B, TUFM, TXN, UGDH, UQCRC1, VDAC1, VIM, WDR77, YBX1, YWHAG, YWHAQ, YWHAZ, ZDHHC2, ZYX
